Paper: PMC3907802
Source: Rummagene, which extracts columns of genes from supplementary tables. Genes are given as human symbols even where the study used another organism, and not in the table's order.

Column: ijms-15-00141.pdf-2-Gene
Genes (7): DSEL, HSDL2, MAGEB10, OLA1, PRRC2C, TMEM248, ZMAT1
